Paper: PMC10148817
Source: Rummagene, which extracts columns of genes from supplementary tables. Genes are given as human symbols even where the study used another organism, and not in the table's order.

Column: 41598_2023_33966_MOESM1_ESM.docx-1-Nearby_gene
Caption: fasting C-peptide were systematically selected through previously published GWASs, as shown in Supplementary Figure **S1**  Supplementary Information
Genes (60): MAP3K19, INPP5E, MADD, COBLL1, GLIS3, FN3K, HIP1, RSPO3, DHRS7B, TMPRSS6, IGF1, TMEM79, FADS2, ERAL1, ANK1, CDC123, MTNR1B, FADS1, CDKAL1, KANK1, ABO, RREB1, SLC30A8, ARAP1, ZMAT4, ATAD2B, PROX1, SLC2A2, G6PC2, FREM3, DPYSL5, SINHCAF, HBS1L, DNLZ, GCKR, DSCAM, FAM234A, SPTA1, PPARG, PEPD, TMC6, GLS2, PDX1, SLC20A2, BLTP3A, FAM13A, USP4, TET2, NEU2, MYO9B, IGF2BP2, YKT6, WARS1, KCNQ1, HK1, HMG20A, FTO, ATP11A, PIEZO1, TCF7L2
